Gene lists read by software from the paper's tables and supplementary files (Rummagene). Names were converted to human gene symbols, whatever the organism studied; row order is not kept.

Genes (43): GRB10 WDR91 SCNN1B CAD HDAC5 IGF2BP1 TOP3A CCNB1IP1 AP1G2 PLEC KIAA0930 RPTOR STX18 TNRC6B FGF2 HLCS IKZF1 GRK6 ACTR1A IDH3B ZMIZ1 NCOR2 MED31 SORBS2 MYT1L SHC4 AKAP7 SLC24A1 BRI3BP PIGG TPST1 ERBB4 OPCML KRT5 NNMT ELAVL4 MYO9B RNF216 NFE2L2 AANAT PBRM1 FSTL4 MYH7B
Column: ECE3-8-12641-s004.xlsx-Sheet1-Gene
Caption: (mean 2,713,743.43) for the southeast and historical range analysis (Table 2; Supporting information Table **S5**)  Click here for additional data file

Genes (11): KCNC2 ALK EFCC1 ATRIP EPHA6 CACNA1C PAX5 CARMIL1 WDR17 AHRR ZDHHC16
Column: ECE3-8-12641-s001.docx-2-Gene
Caption: collection dates were either known or assumed to fall within the approximate time period (**Supporting information**)  Click here for additional data file

Paper: PMC6309008
